Gene lists read by software from the paper's tables and supplementary files (Rummagene). Names were converted to human gene symbols, whatever the organism studied; row order is not kept.

Genes (9): ABCB1 ALDH3B1 CYP21A2 DDR1 FMO3 MUSK SLC15A2 SLC22A15 SLC7A7
Column: oncotarget-06-16449.nxml--Gene
Caption: which “A” or “B” alleles dominantly contributed to the good sorafenib response, whereas subclasses **2**  Coding variants in candidate genesABCB1ALDH3B1CYP21A2DDR1FMO3MUSKSLC15A2SLC22A15SLC7A7

Paper: PMC4599281
